Paper: PMC12057147
Gene lists read by software from the paper's tables and supplementary files (Rummagene). Names were converted to human gene symbols, whatever the organism studied; row order is not kept.

Column: DataSheet4.csv--Protein; DataSheet6.csv--Protein; DataSheet7.csv--Protein; DataSheet5.csv--Protein
Genes (17): HTATSF1, LCA5, PAK1, GCOM1, NRF1, CIZ1, ESR1, ZMYM3, AMBRA1, MTCL1, MARK3, TPR, WWC2, TRPS1, OFD1, WWC3, WWC1
